Gene lists read by software from the paper's tables and supplementary files (Rummagene). Names were converted to human gene symbols, whatever the organism studied; row order is not kept.

Genes (4): MAP1B METAP1D MAP2 MAP1A
Column: Table_4.xlsx-primers-Name; fpls-14-1237722.nxml--Name
Caption: the correct locations are shown in Figure S3 . Primers used are listed in **Table S4**  Primer sequences used to confirm mutant alleles  Click here for additional data file

Genes (8): PLK3 FBXO3 CYP1A2 RPE TPI1 TKT RPIA GAPDH
Column: Table_7.xlsx-Calvin_cycle-Unnamed_6
Caption: potential compensation mechanisms due to its loss, we employed RNA-seq ( Figure 6 ; **Table S7**)  TPM values, fold changes, and statistics for Col-0 and zng1 roots from seedlings grown with and without added Zn  Click here for additional data file

Paper: PMC10642216
